Paper: PMC5979289
Gene lists read by software from the paper's tables and supplementary files (Rummagene). Names were converted to human gene symbols, whatever the organism studied; row order is not kept.

Column: ijms-19-01069.nxml--Gene_Name
Caption: appeared to be involved in ribosome processing and protein synthesis, cell cycle and proliferation (**Table 2**)  Gene Ontology (GO) terms of PEAR1 interacting genesISG20L2RRNAD1PRCCHDGFMRPL24
Genes (5): HDGF ISG20L2 METTL25B MRPL24 PRCC

Column: ijms-19-01069-s001.xlsx-Supplemental_Table_S3-Unnamed_0
Caption: Click here for additional data file
Genes (5): HDGF ISG20L2 METTL25B PEAR1 PRCC
